Paper: PMC11466148
Source: Rummagene, which extracts columns of genes from supplementary tables. Genes are given as human symbols even where the study used another organism, and not in the table's order.

Column: medi-103-e38690-s002.docx-0-Up-Genes
Genes (170): LY96, CXCL2, LCP2, THY1, DOCK2, CEMIP, APOL1, LUM, MMP1, MMP14, CSF3R, FCGR2A, OSMR, PTGS2, SELPLG, FCN1, CCN1, FCER1G, HLA-DPB1, SLC7A5, GZMK, DAPP1, LYN, C2, PLA2G7, IL1RN, LPCAT1, IFI6, MS4A1, CXCL1, TNFAIP6, RAB31, CXCL6, PLXNC1, TNC, PCSK1, SLC2A3, PHLDA1, VNN2, TREM1, LAPTM5, FN1, KCNJ15, S100A9, FPR1, CD86, NNMT, C1R, SNX10, MMP2, COL3A1, PDPN, LOX, CCR1, SERPINA1, SAMSN1, IL10RA, AQP9, INPP5D, SELL, CSF2RB, SOCS3, MZB1, SRPX2, FAM20A, CCL18, ADGRE2, XBP1, TAGAP, PLAU, IL7R, MMP3, BCL2A1, KYNU, SLFN5, IFI16, CXCL10, GLIPR1, GPX8, AIM2, WIPF1, CXCL9, CALU, SAMD9L, LEF1, FYB1, CD27, SPP1, PRDM1, RGS1, CYTIP, TIMP1, IGSF6, PSMB9, CD69, BMAL2, CYBB, ENTPD1, MMP9, FKBP10, PLEK, CLU, COL5A2, STAT1, COL4A2, HLA-DMA, LAMP3, SLAMF7, ELL2, NFKBIZ, TAP2, HLA-DPA1, CDH11, COL6A1, BIRC3, LY6E, DOCK8, RGS2, LILRB3, LILRB2, CFB, SRGN, CRISPLD2, PTPRC, LOXL2, CXCR4, LYZ, ITGB2, COL1A1, MNDA, S100A8, ST8SIA4, PCOLCE, LCP1, FAP, CTSK, EVI2B, C3AR1, LILRB1, KDELR3, THBS2, CHST11, NCKAP1L, HLA-DMB, GNA15, IRF1, BGN, RAC2, HCLS1, ITGAX, CTSH, TRIB2, CD180, CXCL13, SERPINA3, SLAMF1, GBP5, JAK3, THEMIS2, CCN4, TNFAIP2, NCF2, CD53, CD44, SLAMF8, TNFSF13B, CXCL8, CHI3L1, FKBP11, CHI3L2

Column: medi-103-e38690-s002.docx-0-Down-Genes
Genes (37): PCK1, ADH1C, BRINP3, AKR1B10, SLC19A3, MIER3, CNTN3, PDK4, SGK2, VLDLR, GABRA2, CDC14A, B3GALT1, CNTN4, CAPN13, CNGA1, NTRK2, EDN1, G6PC1, ABCA8, THRB, RAVER2, HSD3B2, ACAT1, MT1G, OTOP2, ETFDH, TRHDE, RNF152, FABP3, PON3, TM6SF2, HEPACAM2, GHR, PPARGC1A, SLC16A9, SLC38A4

Column: medi-103-e38690-s003.docx-0-JAK3
Genes (56): CD69, CD27, CTSH, STAT1, FN1, SLAMF8, FKBP11, MMP9, SAMSN1, CDH11, ITGB2, PRDM1, SELL, THEMIS2, LILRB1, TAP2, LY6E, LCP2, VNN2, COL1A1, GBP5, RGS1, CHI3L2, FCER1G, CXCL2, CXCL9, IRF1, CCL18, SRGN, TAGAP, RGS2, LAMP3, LCP1, PDPN, CXCL6, CCN1, BIRC3, HCLS1, THY1, IL7R, CCN4, C1R, GZMK, FYB1, AIM2, MS4A1, CXCL13, PLEK, PLXNC1, SLAMF7, FAM20A, CD53, RAC2, CXCL10, PSMB9, TNFSF13B
